Paper: PMC13562598
Source: Rummagene, which extracts columns of genes from supplementary tables. Genes are given as human symbols even where the study used another organism, and not in the table's order.

Column: v1.xml-Table_1-Gene
Genes (9): IGF1 IGF1R IGF2 IGF2R IGFBP1 IGFBP2 IGFBP5 IGFBP6 IGFBP7
